Gene lists read by software from the paper's tables and supplementary files (Rummagene). Names were converted to human gene symbols, whatever the organism studied; row order is not kept.

Genes (11): ATM, BRCA1, BRCA2, BRIP1, BUB1B, CHEK2, FANCM, NBN, PALB2, RAD50, XRCC2
Column: pone.0186043.s004.docx-0-Gene
Caption: the investigated genes (S1 Table), of which 9 patients carried two deleterious germline variants (**S2 Table**)  Patients carrying two deleterious variants.(DOCX)  Click here for additional data file

Genes (18): ABRAXAS1, ATM, BRCA1, BRCA2, BRIP1, BUB1B, CHEK1, CHEK2, FANCM, MRE11, MSH2, MSH6, NBN, PALB2, RAD50, RAD51C, RAD51D, XRCC2
Column: pone.0186043.s003.docx-0-gene
Caption: patients (27.9%) showed a deleterious variant in at least one of the investigated genes (**S1 Table**)  Deleterious heterozygous germline variants.(DOCX)  Click here for additional data file

Paper: PMC5650145
